Paper: PMC5754851
Gene lists read by software from the paper's tables and supplementary files (Rummagene). Names were converted to human gene symbols, whatever the organism studied; row order is not kept.

Column: ol-14-06-6345.nxml--Gene_symbol
Caption: unlikely targets. The authors obtained a total of 23 predicted target genes of hsa-miR-1269a (**Table IV**)  The predicted target genes of miRNA-1269aDACT1INTS6RBMS3ZNF70DAZ2VPS13BDDX5AFAP1APPBP2NLNONECUT1NFX1USP9YRAB3GAP2CACNA1EWNT10ACUX2SPTBKLF3FAM55CSLC24A2MTDHLRP6
Genes (23): NLN, CUX2, NXPE3, AFAP1, INTS6, LRP6, SLC24A2, WNT10A, ONECUT1, DACT1, ZNF70, KLF3, DDX5, SPTB, USP9Y, MTDH, VPS13B, APPBP2, RAB3GAP2, RBMS3, DAZ2, CACNA1E, NFX1
